Paper: PMC8637003
Gene lists read by software from the paper's tables and supplementary files (Rummagene). Names were converted to human gene symbols, whatever the organism studied; row order is not kept.

Column: mmc1.docx-0-Gene
Caption: Multimedia component 1
Genes (5): ITGA3, ITGA5, ITGB1, BGLAP, ITGB3
